Gene lists read by software from the paper's tables and supplementary files (Rummagene). Names were converted to human gene symbols, whatever the organism studied; row order is not kept.

Genes (913): TRA2A, IGFLR1, POLR2L, PDCD4, VIM, CD55, SRSF7, XCL1, TRAPPC1, ALDOA, ATM, PRSS23, COMMD6, HLA-DQA1, ANXA2, IFNG, PFN1, RPL10, GLIPR2, RPS6, SH3BP5, HINT1, TLN1, GABARAP, RPS14, NRDC, ANXA5, TNFRSF1B, ATP6V0E1, SNRPB, CHURC1, KLRF1, NDUFA1, ZNF683, UBA52, CXCR4, COTL1, CAST, NCR3, REL, EEF1D, SH3BGRL3, CYTH1, TSTD1, TRMT112, NDUFA6, FGFBP2, LY6E, PPIA, GZMM, SYTL1, APOBEC3G, BPTF, EIF4G2, RPS24, PLEKHA1, CFLAR, HMGN3, RPS27A, SELPLG, AQP3, PPP2R5C, ATP5PD, SEPTIN1, DOCK8, S100A6, PTGER2, ERN1, TBCA, RPL7, AREG, HDDC2, PHLDA1, KMT2A, IL10RA, CLEC2D, XBP1, ANKRD12, SEC61G, TXNIP, FABP5, UBE2L6, NOP53, COX8A, COX5A, CD7, MYC, CAP1, RPL36, POLR2A, FOSB, COX7A2, MT-ND1, CD300A, RPS18, NOP10, UBB, CLDND1, SPPL2A, RPL36AL, RPS3, MCL1, ELOC, COX5B, CD69, PTPN7, RPS28, TAP2, ERAP2, TC2N, NDUFA12, SF3B5, DIP2A, ROCK1, SERINC1, SDF4, TUBA4A, RPL5, RPS4X, LGALS1, CBLB, SPN, SLC2A3, ERH, RPL32, IQGAP1, RPS11, HNRNPA1, RPS9, CX3CR1, SRPK2, GPX4, RGS1, MT-CO3, FOS, CELF2, UBL5, RPS21, WNK1, LAMTOR4, PYHIN1, RPL13, S100A4, CCL4L2, RPL13A, FGR, CD247, CXXC5, ATP5MK, SYNRG, TMED10, ODC1, RPS20, GZMA, CCL3, H2AZ1, STAT3, TLE5, RPL15, ZNF331, EEF1B2, NDUFA13, GZMB, EML4, NDUFB7, ZNF292, TPST2, HLA-DMA, CANX, PCBP2, CAPN2, ITPRIP, GSK3B, NFATC3, AKR1C3, NDUFB4, ZNF207, TOMM6, BTF3, LAT2, G6PD, NCOR1, COPS9, NME2, SEPTIN2, CNN2, SNX3, LPP, SRP9, EZR, RORA, COX6C, RSRP1, CD46, POLR2G, SEM1, KLRB1, CD8A, SH2D1B, KLRC4, ATP5F1D, EFHD2, ACAA2, CREM, MYL12B, CD47, YPEL5, SMG1, RNF19A, CHST12, SERPINB1, HSP90B1, LIME1, STMP1, NFATC2, PTMA, CITED2, UQCR11, PTGDR, KMT2C, CCNL1, ZAP70, DBI, MYO1G, ATP2B4, ITGA4, ARHGAP30, H1-4, TGFBR3, GABARAPL2, MT-ND5, SLC20A1, PDE4D, RALGAPA1, RAB8B, RPL23A, RPS2, SLC4A10, ADAM8, NDUFS7, FLNA, CEBPD, STAT4, SRRT, KMT2E, MT-CYB, TES, PRRC2C, DDX6, RPL38, SNRPG, ADAR, LIMD2, AKAP9, ACTR3, DDIT4, PLEK, RPL37A, TRIR, RPL28, ATP5MG, TMBIM6, TAPBP, ATP5MC2, ROMO1, MAPRE2, RPL14, TUBB4B, INPP4B, PCM1, RPL21, IQGAP2, GAPDH, LBR, SUB1, HUWE1, SLC38A2, ZEB2, PAFAH1B1, RPS16, PABPC1, TOB1, AOAH, MCTP2, APOL6, STK17A, CALR, LGALS3, SATB1, SAP18, FNBP1, LSM7, USP15, DYNC1H1, BHLHE40, ARPC2, ABLIM1, DDT, RAB37, HLA-DRB5, HLA-DQA2, RPLP1, TPI1, ITGB2, LDHB, CLK1, RHOH, TNFAIP3, TNFSF9, CNOT2, MYO1F, RPL37, RGS10, AGTRAP, MBP, CCL5, CD3D, NDUFA11, MAP3K8, ARGLU1, PTPN22, P2RY8, MICOS10, FLT3LG, TOMM5, MT-CO2, SNRPD2, ERGIC1, SUN2, HOPX, AHNAK, COX17, MT-ND2, ACTR2, RPL36A, KRT10, APMAP, PRMT2, CRIP1, RPS26, PRDX1, PDIA3, KLF3, ATP5MF, ITGB7, DIAPH1, RASGRP2, GLRX, SORL1, EDF1, SNRPD1, OAZ1, RBM3, RPL12, UXT, HIGD2A, DDX17, MIF, MT-ND4L, HSPD1, OS9, BTG2, RPL35, IL32, ITGAL, COX6B1, PRPF8, COPE, GNPTAB, ARPC5L, GNG2, RSF1, TPT1, EOMES, N4BP2L2, ATP5ME, PFDN5, RPL41, UQCRH, RABGAP1L, ELOB, CYFIP2, KDM5A, TAGAP, DOCK10, PLAC8, IFRD1, NKG7, HSPA8, CD52, DNAJB14, ACTB, SPOCK2, SELENOK, UQCRB, DDX5, DDX3X, TFDP2, RHOA, ANKRD44, GOLGB1, GNLY, NDUFA3, EIF1, CLIC1, EIF3G, PTMS, LYN, RPS8, DNAJB1, RHOC, PRF1, SNRPF, EIF3F, TGOLN2, RALGDS, RPS3A, TTC39C, ITGB1, AFF4, RPL8, GPSM3, OST4, IL2RG, CD40LG, SLC25A6, SKP1, ITGAM, GUK1, PTPRA, CTSW, SOCS1, SOCS3, CYBA, PHB2, UBE2F, MYADM, FBL, CST7, SMARCA5, LTB, PSME1, MYOM2, COX4I1, RASAL3, HSPA5, LAMTOR1, CD74, RPL31, FXYD5, NDUFB9, GTF3A, EEF2, BCLAF1, PARK7, TIGIT, GNG5, ZFP36, THEMIS2, MAPK1, LYAR, RPL22L1, SETX, TMA7, ATF7IP, NDUFB8, RPL27A, NPM1, MPG, NR4A3, FOSL2, PRPF38B, SRGN, NR4A1, NICOL1, PLAAT4, RPS15A, GPRIN3, GLG1, GPR174, RPL34, IL2RB, SERF2, SSH2, H4C3, TOX, PPP1R12A, RPL39, RAB27A, DPP4, GOLGA4, HSP90AA1, HSP90AB1, MRPL41, RBM25, WIPF1, PSAP, POLR1D, SESN1, MT-ATP8, ATP5MC3, EIF3A, BTG1, KRTCAP2, ANAPC11, RPL3, RSL24D1, HNRNPA3, CDKN2D, CSTB, TMSB10, MT2A, ATP5F1C, PPA1, KLRK1, CD164, NDUFS5, UFC1, SLC38A1, TSPO, NCAM1, TOMM7, TNFRSF18, SRSF11, ATP5PO, SERTAD1, NFKBIA, IDH2, IKZF3, AURKAIP1, GPR183, IFITM3, AKAP13, RNF125, RPL17, XCL2, IGFBP7, MAFF, MATK, CTSD, ATRX, ARPC3, S100A11, TMIGD2, PPP1CA, UHMK1, RPS7, RPL22, EIF3E, TALDO1, ABHD14B, CCL4, FNBP4, TMEM219, IL7R, SYNE2, PTPN4, HLA-DQB1, PSMB1, HCST, STK4, NCOR2, MBNL1, RWDD1, CIRBP, SLC44A2, CDC42SE1, CAMK4, PNISR, CD44, CAPG, CLIC3, ADGRE5, MSN, ABI3, RAP1B, C12orf57, INPP5D, SPTAN1, ZBTB38, SON, EIF3L, RPSA, FLOT1, LPXN, SELENOW, RPL18, DUSP1, SMCHD1, JAK1, RAC2, TXK, ZC3HAV1, RPL4, ACAP1, C1orf21, HM13, SEC61B, JAML, TENT5C, TCF25, POMP, LCK, KIR3DL2, OCIAD2, HMGN2, HLA-DRA, HLA-DPB1, GPAA1, LBH, TGFBR2, NR3C1, SF1, TBX21, PTBP3, SH3KBP1, USP34, FAU, EEF1A1, EIF3H, ACTN4, RPS6KA1, SELENOH, EIF5A, RPL26, RIPOR2, ARL4C, HLA-C, RPS5, VPS13C, RNF149, MT-ND3, CHCHD2, BSG, SYNE1, RPS23, SPCS1, ALOX5AP, RTF1, BIN2, NDUFB10, RPS27, RACK1, SNU13, ATP5PF, KLRD1, ZNF800, ABHD17A, CTSA, DOK2, NSA2, GMFG, CASP8, KAT6B, RPL11, ADAM10, DGKZ, GBP2, S1PR5, BIRC6, RPL18A, PET100, YBX1, ARHGAP9, CEMIP2, MYCBP2, NDUFB2, TAGLN2, MYL12A, BBLN, IFITM2, ADD3, GADD45B, NCKAP1L, RPS17, FCER1G, BLOC1S1, PRDM1, PNP, CCNI, JTB, RPL6, ATP5F1E, RPL7A, C1QBP, CIB1, WDR83OS, KLF6, FCGR3A, EIF3K, CD96, FCRL6, RPL30, LYST, STK17B, ARAP2, SIRPG, ICAM2, BANF1, CHD1, DUSP2, LMNA, SYTL3, CASP4, CD6, DNAJA1, MT-ND6, KLRC2, EPB41, PEBP1, SSR4, RBIS, P4HB, PSMB10, ATP5MJ, STK38, SLFN5, TMEM258, UQCR10, CCND3, COX6A1, FIS1, IER2, RPS25, KLRC1, ARL6IP4, EEF1G, LSP1, RPL9, TOMM22, SRRM2, ARHGAP25, FKBP11, NACA, PECAM1, RAB5IF, ARF5, SUMO2, MACF1, UCP2, ZFP36L2, LITAF, SCAF11, RPL29, PTPRC, RPS29, COX7C, STK10, ITSN2, GBP5, RASA3, PKM, SNRPC, JUNB, GZMH, XRN1, CD48, SRP14, GYPC, B4GALT1, S100A10, MT-CO1, ATP5IF1, CD63, PPDPF, TXN, SH2D1A, TMC8, CDK2AP2, MT-ND4, NKTR, PRELID1, TSPAN32, GZMK, CD3G, CCND2, CD27, NHERF1, NAMPT, GSTP1, RPLP2, ITM2A, SEMA4D, PSMB9, H3-3B, SAMHD1, RPL19, RPL10A, PRKCH, CMC1, IKZF1, CALM1, LAMP1, DAZAP2, RPL24, RPS13, LAPTM5, RBM39, LAG3, RPS19, RNF213, OGA, H3-3A, BST2, TNRC6B, LAIR1, PRDX5, RPL27, SF3B1, RPL35A, IVNS1ABP, RESF1, PARP8, APRT, PIK3R1, MGAT4A, GSN, VSIR, CD53, COXFA4, SMDT1, MYH9, DYNLL1, ERP29, COX7B, SAMSN1, RAC1, ARID5B, SRPRA, GNB2, SLC25A5, NEDD8, ACAP2, TMSB4X, NDUFB11, C19orf53, ARHGDIB, TYROBP, PLEKHF1, SPON2, MYL6, RAN, CRTAM, KLRG1, UQCRQ, ATP6V1F, EGR1, RPS15, ADD1, PXN, PBXIP1, FTL, ARID4B, HNRNPU, DUSP4, UTRN, ATP6V1G1, PLP2, SELL, HSH2D, ADGRG1, NDUFB1, OSTF1, NIPBL, RUNX3, CARD16, PSMB3, DHRS7, DSTN, PPP1R15A, RBX1, TNFRSF9, RGCC, CNBP, SRI, C12orf75, JUN, NR4A2, FYN, HLA-DPA1, TUBA1A, SSU72, ANAPC16, CALM3, LAT, NOSIP, HLA-DRB1, BATF, BRK1, RPS12, RPL23, IDS, CFL1, MT-ATP6, SASH3, NDUFA2, PRR13, RPLP0, CHCHD10, CD3E, NFKBIZ, CCR6, LNPEP, C1orf162, IFITM1, CSRNP1, TTC38, FTH1, ELF1, LCP1, ACTG1, FUS, SOD1
Column: 41467_2024_49186_MOESM6_ESM.xlsx-Innate_T_Cells-Unnamed_0; 41467_2024_49186_MOESM6_ESM.xlsx-Innate_T_Cells-gene

Genes (185): AK5, USP44, KLF7, TTN, UBE2E2, TARBP1, PLXDC1, DENND2D, H1-0, RPS5, BACH2, MGA, VNN2, TECPR1, TRMT13, PIK3IP1, TMEM245, LAGE3, PRKCA, PDE9A, AIF1, SLC12A6, TRABD2A, PHGDH, DACT1, MANSC1, NFKBIZ, HIVEP1, MEF2A, ZNF496, CDCA7L, RBM27, PIK3CD, CENPV, ZNF780B, NDFIP1, GPRASP1, GGT7, FBXL12, ELFN2, KPNA5, LEF1, CD8B, ZNF708, USP11, KBTBD11, LZTS3, ZNF506, TAF4B, ZNF563, RAB3GAP1, SLC8B1, ATM, RIN3, IGF1R, KLHL13, DEPDC7, NOG, MYB, ZNF138, SNPH, ME3, NPAS2, SLC25A37, IPCEF1, MMAB, DNHD1, TCF7, GRAP, CHMP7, SATB1, ACER1, PRXL2A, ZNF253, SFMBT2, RGS10, SCARB1, ABLIM1, PDE3B, FLNB, AEBP1, ZBTB18, AFF3, SREBF1, PDK1, SERTM1, FAM117B, ACSS2, TMEM272, KRT18, ZNF43, CHI3L2, KLHL2, DCAF16, CRTC3, EEF1G, FOXP1, PLAC8, CCDC3, NBEA, ZNF763, TOM1L2, SETD1B, GAL3ST4, PDE7A, CRLF3, TBL1X, PADI4, PIGL, NEMP1, LAMA5, RAB43, ROBO3, PCSK5, TMEM41B, DDR1, TET3, TOP1MT, KLHDC1, MTHFD2L, NUDT12, AGMAT, ZNF516, CEP41, CD7, EFNA1, HIPK2, CNKSR2, CCDC110, MAML2, SNN, SERTAD2, TGFBR2, CAMK4, ALS2CL, CD55, PLAG1, KYAT1, PITPNM2, ENOSF1, ARMCX2, ITGA6, TUG1, SPTBN1, RBM11, MLLT3, KLHL3, PCED1B, TPCN1, MPP1, PDE7B, NUCB2, GP5, PRICKLE2, IGIP, SFXN2, ADGRA3, LRRN3, IL6ST, ACTN1, AMN1, RAPGEF6, CLCN5, CHST2, BNIP3L, SLC16A10, SCML2, FCMR, EDAR, APBA2, FCGRT, NIPAL3, TBC1D32, ZNF510, LTBP3, ZNF275, PRRT1, EPHA1, DNMT3A, AARS1, ZNF439, BEND5, TTC28, UBE2B, CERS6
Column: 41467_2024_49186_MOESM7_ESM.xlsx-CD4_T_Cell_Signatures-Cyto; 41467_2024_49186_MOESM7_ESM.xlsx-CD8_T_Cell_Signatures-Naive

Genes (261): TENT5A, SAMHD1, SGK1, STAT4, HK1, EGLN3, OSBPL9, CRABP2, IRF4, IL21, PDE4B, TGM2, IKZF4, MLLT11, JAML, NKG7, GPR146, RELL1, RUNX2, STAT2, CTSA, BCL2, ABCD4, ELOVL6, KAT2B, CHD7, RORC, GADD45G, FOSL2, RORA, CARHSP1, DLG3, TBX21, IRGM, CHST11, FES, OAS2, RAB11FIP3, PXMP4, GIMAP8, ABLIM1, ARHGEF10, SIK3, IGFBP4, CASP6, DOCK10, MAPKBP1, KLHL3, RPS6KA3, GLRX, CEMIP2, RRAS2, PLA2G12A, MAD2L1BP, CXCR3, MXD1, LIF, FRMD4B, IL6ST, PSMB9, ATP2B4, RAB20, GBP3, KLF6, HCCS, GLIPR2, GBP2, ARID5B, EEA1, LDHD, CD247, LITAF, CHMP4B, TBKBP1, CCR7, GFI1, IL2, IL12RB1, TNIP3, PLSCR1, IQGAP2, CLIC4, AHR, BATF, MARCKS, ZEB2, CSRNP1, IRF8, PRAG1, IFNG, GRAMD2B, TIPARP, PARP14, RGS1, NFIL3, GGTA1, ELL2, MAF, KLHDC2, ANGPTL2, CD48, BICDL1, GZMB, GK, FURIN, GPR68, IL33R, S100A6, PTPN4, MLEC, PML, GBP5, ELMOD2, IL12RB2, CCL4, GIMAP4, TNFAIP8, TENT5C, IL2RB, JUNB, NRP1, KIF15, IL7R, SLC41A1, NEB, SERPINB9, CEBPB, TIMP1, TRPS1, HS3ST3B1, ANXA7, IL18R1, CXCL9, ITGB8, LY6S, SAT1, ICOS, GPR18, TRAF4, FRAT2, POU6F1, TRIB2, IL10RA, PTGFRN, FOXO1, RNASEL, ID2, CD9, PLAUR, SLAMF7, MAP2K3, KCTD12, SSH2, SNTB2, TMEM35A, RAMP3, VPS54, DDR1, RETREG1, GBP7, LMNB1, SYDE2, TMEM140, ELK1, CREM, ETV6, FAM241A, SMIM3, LPAR3, ZBP1, FOXP3, METRN, CAMK2D, ENC1, LANCL2, SOCS3, BHLHE40, CTLA4, CRYBG1, LPXN, DAP, SAMD4A, LBH, KLHL24, YPEL5, IL18RAP, HILPDA, ARMCX6, MALT1, STK38L, ACVR1B, TOLLIP, ZEB1, CHST2, SPRY1, SLC2A1, ASB2, SATB1, TAP1, DOP1B, TNFRSF4, ACSL6, CPD, ADAT2, ANKRD50, ALCAM, ARID5A, SYTL3, AGPAT4, RNF125, CDK6, KCNF1, GRHL1, GBP4, IL10, SLC66A2, HIF1A, FOSL1, MAP3K8, MICAL1, MCTP2, ATF6, RAB11FIP1, IL2RA, PGM2, RNF149, PRDM1, EGR2, ATXN7L1, GCC1, MLLT3, PELI1, GIMAP5, MAFF, CENPI, CALHM6, CD40LG, CHSY1, CDKN1A, PRELID2, TMCC3, HK2, SEMA7A, TREML2, AP5B1, SMAD3, S100A4, TOX2, CD53, FBXO25, TANC1, PIP5K1B, CALCRL, TWSG1, KLHL6, AIG1, APAF1, PDE11A, SOCS1, MFHAS1, ARAP2
Column: 41467_2024_49186_MOESM7_ESM.xlsx-CD4_T_Cell_Signatures-TCR; 41467_2024_49186_MOESM7_ESM.xlsx-CD8_T_Cell_Signatures-TCR

Genes (24): CCL3, CTSW, HLA-DRA, NKG7, HLA-DQA1, TNFRSF18, EPAS1, GNLY, TMEM273, ACTB, NFKBIA, GZMB, CCL5, HOPX, CSF2, STING1, IFNG, CCL4, LMNA, HLA-DRB1, DRC9, GZMA, LGMN, HLA-DPB1
Column: 41467_2024_49186_MOESM7_ESM.xlsx-CD4_T_Cell_Signatures-Effectorness; 41467_2024_49186_MOESM7_ESM.xlsx-CD8_T_Cell_Signatures-Effectorness

Genes (10): GZMA, KLRG1, KLRB1, GNLY, GZMH, NKG7, PRF1, CD40LG, GZMB, ITGAL
Column: 41467_2024_49186_MOESM7_ESM.xlsx-CD4_T_Cell_Signatures-Cytotoxicity; 41467_2024_49186_MOESM7_ESM.xlsx-CD8_T_Cell_Signatures-Cytotoxicity

Genes (108): GBP3, SP100, TRANK1, OASL, IFITM3, DHX58, TRIM56, ZNF684, OAS2, OAS1, GBP4, DHRS9, SERPING1, HELZ2, GADD45B, IFIT2, FBXO6, CPT1B, WARS1, OAS3, SPATS2L, TRIM22, IFIH1, CMPK2, DYNLT1, MOV10, TNFAIP6, MX1, ASPRV1, IRF9, PARP9, NBN, SP140, IFIT5, TYMP, NCOA7, UNC93B1, APOL6, ZNFX1, IFITM1, PARP12, SRBD1, CHMP5, NT5C3A, IDO1, HERC6, SP110, LAP3, ADAR, TRIM6, BTN3A1, CCL8, ISG20, HERC5, LY6E, GBP2, GBP6, RNF213, ZBP1, MT1A, GALM, STAT2, RHBDF2, ABCA1, PHF11, NMI, IFI35, TAP2, RIGI, XAF1, BST2, HES4, TRIM38, PSMB9, OTOF, HSH2D, RBCK1, IFIT3, ACTA2, IFIT1, TMEM140, REC8, TIMM10, CEACAM1, IRF7, EIF2AK2, UBE2L6, DDX60, AIM2, IFI44, PARP14, TRIM21, ZC3HAV1, STAT1, IFI44L, TCN2, RSAD2, CARD16, TRIM5, LGALS9, CXCL10, PARP10, TNFSF10, TAP1, TRAFD1, BATF2, GBP1, SOCS1
Column: 41467_2024_49186_MOESM7_ESM.xlsx-CD4_T_Cell_Signatures-ISG; 41467_2024_49186_MOESM7_ESM.xlsx-CD8_T_Cell_Signatures-ISG; 41467_2024_49186_MOESM7_ESM.xlsx-B_Cell_Signatures-ISG

Genes (52): TUBA1B, UBE2C, TOP2A, FOXM1, H4C3, NCAPG, PCLAF, CDCA8, H1-5, NUSAP1, KIF2C, H2AC14, PRC1, TYMS, ASPM, STMN1, CCND1, CKAP2L, TPX2, HJURP, GTSE1, CENPE, PCNA, CDC20, CCNB2, H1-2, ANLN, TK1, SMC4, DLGAP5, KIF15, CDKN3, PLK1, LMNA, KIF14, CEP55, KIF11, TUBB, MKI67, H1-4, HMMR, HMGB2, BIRC5, RRM2, MCM3, CENPF, CCNB1, H2AZ1, CCNA2, HMGB1, H1-3, CD63
Column: 41467_2024_49186_MOESM7_ESM.xlsx-CD4_T_Cell_Signatures-Proliferation; 41467_2024_49186_MOESM7_ESM.xlsx-CD8_T_Cell_Signatures-Proliferation

Genes (210): IL1R1, METTL21A, GLUL, USP46, NDUFA13, TNFRSF9, FAM53B, PNKP, TBXAS1, MVP, SOS1, PLP2, NDUFB7, DGKA, CORO2A, JAKMIP1, KCNN4, SYT11, PPP1R14B, ISG15, RAPH1, CHN1, ALDOC, HDAC10, OSBPL1A, MICAL2, ZNF668, AMY2B, FAM241A, SBF1, ZBTB7B, SYNGR3, MLF1, SOCS2, INPP5F, POLR2L, ILK, ARHGAP31, FNBP1L, MAN1B1, GNB2, CRY1, B4GALT5, MRPL41, CD109, MOSPD2, AFDN, ANKS1B, MAPK11, CLU, S100A4, TRAPPC5, MYO1G, LENG8, DSE, FOXP3, CTSH, SPATS2L, WNT10A, KIFC2, SYNE3, LGALS3, ANO9, C2orf76, LGALS1, GABBR1, MAP1S, LRP12, MRPL34, CRIP1, ALOX5AP, ELK3, XRCC3, ARFGAP1, RABAC1, ZFYVE28, PHLDA1, TMSB10, OGG1, IMP4, NIBAN1, ST6GALNAC2, CAPG, SETD7, JPT1, MAP3K4, ISYNA1, NR1D1, B3GNT5, PLEKHF1, CSTPP1, DUS3L, ADAM12, HRH4, TTYH2, TRIM35, CLDND1, LPAR6, RFXANK, PLEC, TRIM59, MCRS1, NBEAL2, MAF, SPSB1, CORO1B, RELT, JAKMIP2, CRIP2, A1BG, HK1, EMP3, STX1A, VPS37C, ACAP1, AMPD2, ANXA2, RNH1, NPHP4, MOB2, TMEM273, LMF2, NME6, RCBTB2, SDC4, KATNAL1, SSBP4, BCAT2, RARG, BAD, HPGD, GADD45GIP1, EZH2, TSPO, PER3, SH3TC1, DYNLL1, RNF166, PDCD5, S100A11, ROGDI, CTTNBP2NL, TOR1A, OPA3, NPDC1, MYO18A, GPR15, CTLA4, ATG2A, GNRH1, EVC2, EPHB6, DENND3, TEC, CAMTA1, RAB11FIP5, PIDD1, GNA15, S100A6, CPNE7, DZIP3, RRP12, TBC1D4, ZNRF1, RORA, CCNG2, FAS, PFKL, CKS2, PPARG, PHTF2, ZC3H12D, CCR6, TSHZ2, POLR3K, EED, PLEKHG1, FAM13A, SIGIRR, FUT7, FRY, DECR2, CD58, DPM3, VCL, MCF2L2, PFKFB3, AP1G2, NEDD4L, WIPI1, HLF, IL2RA, TYMP, ACTN4, LMNA, ZC2HC1A, ADPRH, FURIN, LMO4, PROK2, PSMD4, CDC42BPB, FLNA, FRG1, CDCA7, TM9SF1, PTPN13, PLCD1, RORC, DUSP4
Column: 41467_2024_49186_MOESM7_ESM.xlsx-CD4_T_Cell_Signatures-Th17

Genes (224): TRIB2, ELAPOR1, BATF, PTTG1, FHIP2A, SH2D1A, AKAP13, LTA, JARID2, HECW2, NAP1L4, PTPN11, INSIG1, GRAMD2B, FAM110A, TOX2, CD200, SLC29A1, MT1E, SLC25A46, ATP9A, NCALD, BTLA, COL6A3, SLC9A9, SCD, AGMAT, FEN1, TM2D3, NUCB2, CPA5, MYO5A, SYT11, SELENON, ASAP1, ODC1, TRIM8, H1-0, TBC1D4, LAT, MAF, DUSP2, CEBPA, BIK, PCLAF, HES4, GFI1, IKZF3, LGMN, PTPN2, MTUS1, CBLB, RNF19A, PLCH2, GPR19, MAGEH1, ALDH5A1, CTLA4, PDCD1, ICA1, SRPK2, SSH2, CCDC50, SHISA2, CXXC5, CXCL13, DUSP6, FBLN7, RAB37, ID3, LHFPL2, PHACTR2, LAG3, IL2RB, GNG4, RILPL2, BCAT1, IRF4, ACTN1, CXCR4, GK, RFC5, SRGN, RDH10, MYL6B, VWA5A, NMB, CAV1, IFNAR2, AFF3, FHL2, PYHIN1, PTPN13, WSB2, ZFP91, P2RY11, BCL6, SIPA1L2, EGR2, TENT5C, RAB27A, ST8SIA1, QPRT, PAQR4, INPP1, GLCCI1, TIGIT, TIAM1, UBE2E3, CORO1B, FAAH2, NDFIP2, CDT1, SIRPG, RYR1, CXCR5, IGFBP4, P2RX5, LBH, SH3TC1, DCUN1D3, PHGDH, PTPN7, SPSB1, GAPDH, ACTA2, NETO2, ICOS, PCNA, PPP1CC, RPL39L, TOGARAM2, NUDT7, THADA, RACGAP1, IL21, FAM167A, TRIM32, TSHR, NR3C1, BAZ2B, TMEM64, RAB11FIP1, MAPKAPK3, DDIT4, CD38, NAB1, NFATC1, PRKCZ, SCGB3A1, CD79A, MBOAT1, MAPK6, F2R, SGCE, RETREG1, LRRC1, BCAS4, POMT1, KIAA1671, CDK5R1, SAT1, H2BC5, KIFC1, VOPP1, SMPDL3A, PPP1R16B, TRAF3IP2, MERTK, FABP5, KCNK5, AIM2, KPNA2, CLINT1, SOCS1, TRIB1, ATP6V1D, HES6, TJP2, CDK6, ANKRD55, HIF1A, SERPINE2, GFOD1, GINS2, UBE2G1, SFXN1, MCM2, TSPAN5, FKBP5, ERMP1, STX11, ASCL2, LIMS1, GADD45G, FYN, CTTN, IRAG2, POU2AF1, ZFPM1, ARHGAP10, IL6R, LIMS2, ANKS1B, CHI3L2, PON2, CDCA7, ORMDL3, TP53INP1, CARHSP1, FAM43A, PPP2R5C, FBXO33, CASP9, TOX, SERTAD2, MYH10, SGPP2, ASB2, CEMIP2, SLC7A5, ITM2A, TNFRSF18, PFKFB3
Column: 41467_2024_49186_MOESM7_ESM.xlsx-CD4_T_Cell_Signatures-Tfh

Genes (83): IL7R, IER3, POU5F1, FUT4, SPON1, LDHD, MCM3AP, IRF8, KAT6A, EOMES, ATR, JARID2, SOX2, BCL6, NR1D2, CCR9, ALPL, CCR7, LPIN1, LDHB, RRAS, LDHC, PCGF2, TRIB2, KLF4, BAALC, STAT3, BASP1, MYC, DUSP9, ZFP42, TIGIT, TNFRSF1B, FAS, GZMK, TERT, CRIPTO, MAPK12, HAND1, ESRRB, CNMD, NR0B1, REST, TRAF1, SETDB1, SMARCAD1, LDHA, TBX3, ZIC3, TBX21, RNF138, MAP3K8, TRAF4, P2RY14, TXNIP, PRKCE, SALL4, DOCK9, PAX6, LY6E, EVL, IL2RB, IRF4, SATB1, BUB1, NANOG, LY6S, SETBP1, ZFX, POU6F1, NCOR2, TNFAIP2, HESX1, ANTXR2, TCL1A, FGF2, ARL4C, RIF1, MCOLN2, SKIL, PLEKHA5, CD27, TCF3
Column: 41467_2024_49186_MOESM7_ESM.xlsx-CD4_T_Cell_Signatures-Stemness; 41467_2024_49186_MOESM7_ESM.xlsx-CD8_T_Cell_Signatures-Stemness

Genes (469): TWSG1, GLMN, GPR183, MARCHF7, CD7, IFNA2, LEP, PTGER4, PAG1, GNRH1, RASGRP1, RELB, CD4, PAX1, SPN, DUSP10, TOX, BCL11B, PSMB11, SOCS5, CAV1, ZBTB1, FGL1, TNFRSF4, GRB2, APBB1IP, SHH, CCL2, FADD, RPS3, CLC, SMAD3, JAK3, RAB27A, LILRB1, NRARP, BAD, FANCD2, TNFSF18, WAS, HLA-DRB3, MICB, ICOSLG, ZMIZ1, RARA, CCL5, MALT1, METTL3, GRAP2, GLI2, CCL21, IL12B, HSPD1, EFNB3, IFNA10, CTSL, LAG3, CD27, STAT3, IL36B, PRDM1, SYK, RABL3, IL4, ZNF683, CLEC4G, MAFB, PAK3, STAT5B, IL18, TNFSF9, AIF1, SH3RF1, SOX12, IFNE, GATA3, BCL10, PRNP, TSC1, CD151, HAVCR2, EBI3, TBX21, CTPS1, FKBP1B, THEMIS, RORC, CASP3, DLL4, PRDX2, NCSTN, CEACAM1, AP3B1, PRKDC, PTPN11, GSN, GPNMB, HLX, MTOR, CCR7, TNFSF4, CASP8, EFNB1, HLA-DPA1, LGALS9, SLC11A1, FYN, MAP3K8, KLRC1, PAK1, CD40LG, IL27, VSIR, IFNA4, CORO1A, EGR1, NCAPH2, DDOST, SOS1, HLA-A, IL18R1, IFNW1, CCDC88B, TESPA1, FOXJ1, CXADR, HFE, RIPK3, SPINK5, BATF, HLA-G, CEBPB, SLC7A1, PDCD1, IGFBP2, DOCK2, CYRIB, CD1C, SLA2, AP3D1, CD8A, LILRB2, FCGR2B, STOML2, SFTPD, SRC, CCND3, AGER, BAX, PSEN1, ERBB2, ZC3H8, CD74, AZI2, SOX4, JAG2, HMGB1, GLI3, PYCARD, WNT1, CCL19, LYN, PIK3R6, BTN2A2, TIGIT, PCK1, TGFBR2, CD28, ZFP36L1, LMO1, PPP3CB, RUNX3, CR1, KIF13B, PAWR, TREX1, ADA, IFNG, TNFRSF18, TNFSF11, PDPK1, CTLA4, CDC42, CD86, TNFSF13B, IL7R, VAV1, IL7, DLG5, SEMA4A, CD8B, SOS2, ENTPD7, CD70, DNAJA3, MAPK8IP1, PIK3CA, BCL3, ZP4, PTPN6, MDK, SLAMF6, ABL1, FGL2, AIRE, FZD7, HLA-DRA, SLC46A2, KIT, SOX13, CD55, BMP4, NFKBIZ, CD1D, ZP3, ZFP36L2, PTPRC, IFNA16, TCF7, PNP, PLA2G2D, RIPK2, NCKAP1L, SMAD7, IL4R, STK11, PIK3CG, NLRC3, TNFSF14, ELF4, RSAD2, ITPKB, HLA-DOA, GBA1, IFNA1, PRKCQ, LGALS1, PLA2G2F, HLA-DRB1, PPP3CA, RAG1, CLPTM1, CD3G, ICAM1, IFNA21, MICA, HSPH1, LRRC32, CD5, HLA-DMB, IL1A, FOXP3, SOCS6, BTN3A1, B2M, IL20RB, IFNA6, HHLA2, SIRPA, IGF2, LEF1, IL10, SIRPG, LGALS9B, LY9, SIT1, SASH3, IFNA13, AKT1, ANXA1, RAG2, HLA-E, SOCS1, ITK, CD6, WNT4, CD274, TNFRSF21, EOMES, CAMK4, GPAM, PSMB10, ZBTB16, JMJD6, BCL2, NCK2, IFNA17, CCR2, TMIGD2, RHOH, NLRP3, IL23R, IL12A, CSK, VCAM1, RIPOR2, LCP1, VTCN1, BTLA, SCGB1A1, DUSP3, LGALS7B, IL2, ARG2, TP53, NHEJ1, ZFPM1, IFNA14, TNFRSF13C, CCR9, IL6, TREML2, CD46, ZAP70, IL23A, INS, LAPTM5, PRELID1, TCIRG1, CD47, PIK3CD, RAC2, IFNK, HLA-DPB1, CLEC7A, KLRK1, LOXL3, BCL6, IL12RB1, DROSHA, SIRPB1, PTPN2, ADAM17, CARD11, LEPR, FOXP1, RORA, PKNOX1, CDH26, ATG5, SCRIB, IL27RA, NKX2-3, ADAM8, KAT2A, LIG4, CD2, MYH9, CD3D, CD209, SDC4, RPS6, RUNX1, ZBTB7B, EGR3, HES1, TFRC, TNFRSF1B, LMBR1L, IL1B, MAD1L1, ZC3H12A, LILRB4, NCK1, NKAP, IFNB1, CCR6, PIK3R1, LAT, DPP4, SPTA1, IRF1, MYB, CD44, PDCD1LG2, CD300A, PTPN22, YES1, CBFB, TMEM98, RAC1, IL6ST, ATP7A, NFKBID, CGAS, RASAL3, XBP1, FLOT2, IL6R, CLEC4A, LAX1, SART1, FKBP1A, IFNA7, SRF, CD160, TNFRSF14, NFATC2, PATZ1, ITGAL, SELENOK, LFNG, LGALS9C, DOCK8, F2RL1, DLG1, PREX1, IL15, IRF4, CBLB, WDFY4, CYP26B1, RAB29, CD80, RC3H1, MR1, VSIG4, CD24, GPHRA, LGALS3, CD83, FANCA, DTX1, IL36R, RC3H2, IFNL1, RPL22, PELI1, CD81, PRR7, ARG1, IGF1, LCK, IFNA8, TRAF6, IL21, JAML, MSN, CRTAM, XCL1, NOD2, PRKCZ, THY1, VNN1, EPO, PAK2, SOD1, ICOS, IHH, FUT7, IDO1, FCER1G, GPHRB, NDFIP1, PRKAR1A, IL2RA, CD3E, CHD7, KLRC4-KLRK1, CD276, SP3, TNFSF8, IFNA5, TMEM131L, FZD5, TIPE2, TARM1, FOXN1, EIF2AK4
Column: 41467_2024_49186_MOESM7_ESM.xlsx-CD4_T_Cell_Signatures-Activation; 41467_2024_49186_MOESM7_ESM.xlsx-CD8_T_Cell_Signatures-Activation; 41467_2024_49186_MOESM7_ESM.xlsx-Innate_T_Cell_Signatures-Activation

Genes (8): ITGAE, HAVCR2, ENTPD1, CTLA4, LAYN, TIGIT, PDCD1, LAG3
Column: 41467_2024_49186_MOESM7_ESM.xlsx-CD8_T_Cell_Signatures-Exhaustion

Genes (8): CD7, GAPDH, ZNF683, IL7R, CCR6, CD69, XCL1, ITGAE
Column: 41467_2024_49186_MOESM7_ESM.xlsx-CD8_T_Cell_Signatures-Trm

Genes (126): FBXO27, KLF10, FURIN, AGMAT, HOXB9, SGPP2, CCL4, ZFHX2, TNFRSF4, LAYN, LINGO4, CENPM, NDFIP2, ASB2, NR4A2, TMEM217, TNF, ARHGAP31, SPHK1, NINJ1, IL23R, ULBP1, CD83, PSAT1, TRAF4, SLC43A2, SPRED2, BTG2, CCL20, PKM, NFKBID, ICAM1, REL, NFKB1, FAM167A, EGR2, EPAS1, VDR, IRF8, C2CD4A, PMAIP1, AGRN, NFKBIA, BATF3, IL2RA, SLC41A2, CCR4, HIVEP3, SMS, STX11, MYB, EBI3, SERPINE2, VEGFA, CLIC4, IER3, RELB, SGK1, HPDL, NAMPT, SLC6A9, BCL2A1, LIF, CHAC1, PTPN7, MKX, CD82, FCGBP, DUSP4, IL21R, GNG4, BHLHE40, CCL3, SDC4, IRF4, METTL1, POU2F2, BACH2, NFKB2, TRIB1, TRAF1, ZBED2, ACTN1, MYO1B, ANKRD33B, CRTAM, SNX9, DUSP5, CCL3L1, MAFF, TNFRSF9, SEMA7A, SLC1A5, HIC1, PTPN6, NCS1, BCAT1, NAPSA, NR4A1, GPT2, SPRY4, ID3, TNFRSF13C, WARS1, EGR3, RASGRP2, CSF1, SPRY2, RBPJ, TNFRSF18, MTHFD1L, NR4A3, SHF, DNAJB5, CCL4L1, AK4, ESPL1, SHMT2, RGS16, CCL4L2, MFSD2A, CD69, UTS2, TAGAP, EGR1, FEZ1
Column: 41467_2024_49186_MOESM7_ESM.xlsx-Innate_T_Cell_Signatures-MAIT_TCR_source1

Paper: PMC11167034 (part 2 of 3)
